Paper: PMC6984796 (part 6 of 16)
Source: Rummagene, which extracts columns of genes from supplementary tables. Genes are given as human symbols even where the study used another organism, and not in the table's order.

Column: Supplementary_Data2.xlsx-Nx_scr_LNCaP-ENSEMBL
Caption: expressed between siMB and MB+ control cells under equivalent oxygen conditions (Tables I and **SI**)
Genes (2427): A2ML1, AAGAB, AAK1, AAMP, AARS1, ABAT, ABCA2, ABCA5, ABCA7, ABCC4, ABCD3, ABCD4, ABCF1, ABCF2, ABHD11, ABHD6, ABI1, ABL1, ABRAXAS2, ACAA1, ACADSB, ACADVL, ACAT2, ACBD3, ACER3, ACIN1, ACLY, ACOT2, ACOT7, ACOT8, ACOX1, ACP1, ACP6, ACSF3, ACSL1, ACSL3, ACSS2, ACTB, ACTMAP, ACTR1B, ACTR8, ADAM15, ADAMTS1, ADAR, ADCK2, ADGRG6, ADGRV1, ADH5, ADNP, ADRB2, AEN, AFF1, AFF3, AGA, AGGF1, AGO1, AGO3, AGRN, AHCTF1, AHNAK, AIFM1, AIG1, AIMP1, AIP, AKAP1, AKAP10, AKAP11, AKAP13, AKAP8L, AKAP9, AKIP1, ALCAM, ALDH16A1, ALDH18A1, ALDH1B1, ALDH3B2, ALG11, ALG14, ALG2, ALG6, ALG8, ALKBH3, ALKBH7, ALMS1, AMFR, AMZ2, ANAPC1, ANGEL1, ANK3, ANKIB1, ANKLE2, ANKRD11, ANKRD16, ANKRD17, ANKRD18A, ANKRD27, ANKRD28, ANKS1A, ANKS3, ANKZF1, ANLN, ANO10, ANXA11, ANXA7, ANXA9, AP1B1, AP1G1, AP1M2, AP2A2, AP3B1, AP3M1, AP5M1, APBB2, APBB3, APEH, API5, APIP, APOBEC3B, APOL2, APP, APPL2, APRT, AR, ARAF, ARF1, ARFGAP2, ARFGAP3, ARFGEF2, ARFGEF3, ARHGAP11A, ARHGAP18, ARHGAP21, ARHGAP29, ARHGAP32, ARHGAP6, ARHGEF1, ARHGEF10, ARHGEF11, ARHGEF16, ARHGEF19, ARHGEF26, ARHGEF37, ARHGEF5, ARL17B, ARL6IP5, ARMC9, ARMCX6, ARRDC1, ARRDC4, ARSA, ARSD, ARV1, ARVCF, ASAH1, ASAP1, ASCC2, ASCC3, ASH1L, ASMTL, ASNS, ASNSD1, ASPM, ASPSCR1, ASXL1, ATAD2, ATAD2B, ATAD3B, ATF4, ATF6, ATF7IP, ATG10, ATG16L1, ATG2A, ATG2B, ATG3, ATG4B, ATG5, ATIC, ATL2, ATMIN, ATN1, ATOSA, ATP11A, ATP11C, ATP1B3, ATP23, ATP2B4, ATP2C1, ATP2C2, ATP5F1A, ATP5IF1, ATP5ME, ATP5PB, ATP5PO, ATP6V0A1, ATP6V0D1, ATP7A, ATR, ATRAID, ATRX, ATXN3, ATXN7L3, AUP1, AURKA, AURKB, AVL9, B4GALNT4, B4GALT4, B4GAT1, BAG1, BAG3, BAG4, BAG6, BANP, BAZ1A, BAZ1B, BBS2, BBS4, BCAR1, BCAS3, BCL2L13, BCL7B, BCR, BCS1L, BDP1, BECN1, BFAR, BIRC6, BLTP1, BLVRA, BMPR2, BMS1, BMX, BNIP3, BOD1L1, BPNT1, BRAP, BRAT1, BRCA2, BRD2, BRIP1, BRPF3, BRWD1, BRWD3, BSPRY, BTD, BTF3, BTN2A1, BTN3A2, BUB1, BUB1B, BZW2, C11orf24, C11orf68, C12orf43, C12orf76, C17orf58, C18orf21, C1QBP, C1RL, C1orf116, C1orf174, C1orf35, C20orf96, C2orf76, C3orf18, C3orf38, C5orf22, C6orf132, CABIN1, CABLES2, CACTIN, CADM4, CALR, CAMK2G, CAMKK1, CAMKK2, CAMSAP2, CAMTA1, CAMTA2, CANX, CAP1, CAPN1, CAPN10, CAPN13, CAPN2, CAPRIN1, CAPRIN2, CAPZA1, CAPZB, CARD19, CARM1, CARMIL1, CARS2, CAST, CBR4, CBS, CBX3, CBX8, CC2D1A, CCAR1, CCDC110, CCDC125, CCDC136, CCDC137, CCDC138, CCDC14, CCDC15, CCDC186, CCDC32, CCDC59, CCDC71, CCDC78, CCDC88C, CCDC9, CCDC90B, CCDC91, CCDC92, CCHCR1, CCNA2, CCND3, CCNL2, CCT2, CCT3, CCT5, CCT6A, CCT8, CCZ1, CCZ1B, CD177, CD320, CDAN1, CDC25C, CDC37L1, CDC42BPA, CDC42BPB, CDC73, CDCA2, CDCA4, CDCP1, CDH1, CDH26, CDIPT, CDK11B, CDK12, CDK19, CDK4, CDK5RAP2, CDK5RAP3, CDK7, CDK9, CDKN1A, CDKN2AIP, CDT1, CDYL, CEBPZ, CENPF, CENPL, CENPQ, CENPU, CENPW, CEP104, CEP131, CEP170, CEP192, CEP295, CEP44, CEP55, CEP57, CEP70, CEP72, CEP83, CERS2, CERS4, CETN3, CFAP36, CFAP68, CFAP69, CFAP97, CGNL1, CGREF1, CHAF1A, CHCHD10, CHCHD7, CHD1, CHD1L, CHD2, CHD4, CHD8, CHDH, CHEK1, CHEK2, CHID1, CHORDC1, CHPF, CHPF2, CHPT1, CHRAC1, CHRNA2, CHTF18, CHUK, CIAO1, CIAPIN1, CINP, CIP2A, CIRBP, CIRSR, CKAP2, CKAP2L, CKAP4, CKAP5, CLASRP, CLCN3, CLCN6, CLGN, CLHC1, CLIC1, CLIP1, CLPTM1, CLPTM1L, CLSPN, CLUH, CMC2, CMPK1, CMTR1, CMTR2, CNBP, CNDP2, CNIH4, CNOT1, CNOT12, CNOT2, CNOT4, CNPPD1, CNST, COA7, COBL, COBLL1, COG1, COG3, COG4, COG5, COL6A1, COLEC12, COLGALT1, COMMD10, COMT, COPRS, COPS7A, COQ3, COQ4, COQ5, COQ7, COX10, COX11, COX4I1, COX5A, COX7A2, COX7B, CPNE7, CPOX, CPPED1, CPSF1, CPSF6, CPT1A, CREB3L2, CREB3L4, CRELD1, CRELD2, CRLS1, CRNKL1, CRTC3, CRYBG1, CSAG1, CSE1L, CSGALNACT2, CSNK1G2, CSNK1G3, CSPG5, CSPP1, CTAG2, CTC1, CTDP1, CTDSP1, CTDSP2, CTDSPL, CTH, CTNND1, CTNS, CTSH, CTSL, CTU2, CUEDC1, CUL1, CUL4A, CUL5, CUX1, CWC22, CWC27, CWF19L2, CXCL16, CYB561A3, CYB5R2, CYC1, CYFIP2, CYP20A1, CYP2J2, CYP39A1, CYTH2, D2HGDH, DAG1, DALRD3, DAZAP1, DBN1, DBT, DCAF11, DCAF12, DCAF13, DCAF6, DCAF7, DCLRE1A, DCP2, DDAH1, DDC, DDRGK1, DDX1, DDX11, DDX17, DDX18, DDX20, DDX21, DDX24, DDX31, DDX41, DDX46, DDX50, DDX51, DEF6, DEF8, DEGS1, DELE1, DENND1A, DENND1C, DENND2B, DFFA, DGCR2, DGCR6L, DGCR8, DHCR7, DHRS2, DHRSX, DHTKD1, DHX15, DHX32, DHX33, DHX36, DHX37, DHX38, DIAPH2, DIDO1, DIP2B, DIP2C, DIS3, DLAT, DLG5, DMAC1, DMAC2, DMAC2L, DMXL2, DNAAF2, DNAJA3, DNAJC10, DNAJC11, DNAJC3, DNM2, DNPEP, DNTTIP2, DOCK5, DOCK7, DOP1B, DOT1L, DPAGT1, DPCD, DPH1, DPP7, DR1, DRC4, DROSHA, DSC2, DSCC1, DTL, DTX2, DTX3L, DUSP16, DUSP3, DYNC1H1, DYNC1LI1, DYNC2I1, DYNC2I2, DYNC2LI1, E2F3, E2F5, E2F7, E4F1, EARS2, ECH1, ECHDC3, ECHS1, ECPAS, ECSIT, EDEM1, EDEM3, EEA1, EEF1B2, EEF1D, EEF2K, EEF2KMT, EEPD1, EFL1, EFNA1, EFS, EGF, EGFL7, EHMT1, EIF2AK1, EIF2AK3, EIF2AK4, EIF2B5, EIF2S1, EIF3A, EIF3E, EIF3F, EIF3I, EIF3K, EIF3L, EIF5B, ELAVL1, ELF1, ELMO3, EMG1, EML1, EML4, ENAH, ENDOD1, ENKD1, ENO3, ENPP5, ENTPD4, ENTPD6, ENTR1, EPC1, EPHB4, EPHX1, EPN2, EPN3, EPRS1, ERBB2, ERBB3, ERCC1, ERCC2, ERCC3, ERCC5, ERI2, ERMP1, ESCO2, ESD, ESF1, ESPL1, ESRP1, ETFDH, ETV1, ETV3, EVI5, EVPL, EXO1, EXOC6, EXOSC10, EXOSC7, EXPH5, EZR, F2RL1, FAAP100, FAAP20, FADS2, FAF1, FAH, FAHD1, FAM114A2, FAM120AOS, FAM120C, FAM162A, FAM171A1, FAM174A, FAM193B, FAM220A, FAN1, FANCC, FANCF, FANCI, FARSB, FASN, FASTKD1, FASTKD4, FAT1, FBL, FBXL3, FBXO30, FBXO42, FBXO5, FBXW8, FDFT1, FEZ2, FGFRL1, FGGY, FHIP1B, FHIP2B, FIRRM, FKBP10, FKBP15, FKBP5, FKBPL, FLNA, FLNB, FN1, FNBP4, FNDC3A, FNDC3B, FOCAD, FOLH1, FOXA1, FOXJ3, FOXM1, FOXRED2, FRA10AC1, FRG1, FTH1, FUT8, FXR2, FYCO1, FYRD1, FYTTD1, FZD6, G3BP1, GAA, GAGE1, GAGE12G, GALE, GALNS, GALNT1, GALNT11, GANC, GAPVD1, GARS1, GART, GAS2L1, GATD1, GATD3, GBE1, GBF1, GCA, GCAT, GCC2, GCN1, GCNT1, GEMIN4, GEMIN5, GET3, GFM2, GGA2, GGH, GHR, GIGYF2, GIN1, GINS1, GIPC1, GLB1, GLG1, GLMP, GLO1, GLRX2, GLRX5, GLUL, GLYR1, GM2A, GMFB, GNA11, GNAI3, GNAS, GNB1, GNL3, GNPTAB, GOLGA1, GOLGA3, GOLGA4, GOLGA5, GOLGA7, GOLGA8A, GOLGB1, GON4L, GOT2, GPAM, GPANK1, GPATCH1, GPATCH2, GPATCH2L, GPATCH4, GPATCH8, GPC4, GPD2, GPHN, GPR108, GPR158, GPRIN2, GPX1, GREB1, GRSF1, GSE1, GSKIP, GSPT1, GSPT2, GSR, GSTO1, GSTT2, GSTZ1, GTF2F1, GTF2H3, GTF3C4, GTPBP10, GTPBP3, GTSE1, GUF1, GUSB, H1-0, H1-2, H2BC12, H2BC21, H3-3B, H6PD, HACD3, HADH, HADHB, HAGH, HAGHL, HARBI1, HARS1, HAUS1, HCFC1, HCFC1R1, HDAC1, HDAC2, HDDC2, HDGF, HDHD3, HDHD5, HDLBP, HEATR1, HEATR3, HEATR6, HEBP2, HECTD1, HECTD4, HELQ, HELZ, HEMK2, HERC1, HERC2, HERPUD2, HGD, HGSNAT, HIBCH, HID1, HIP1, HIRIP3, HJURP, HLA-A, HLA-B, HLA-C, HLA-DQB1, HLA-E, HLA-F, HLTF, HMGA1, HMGB1, HMGXB3, HMGXB4, HNRNPA2B1, HNRNPAB, HNRNPH3, HNRNPL, HNRNPM, HNRNPU, HOMER2, HOOK2, HOOK3, HOXB13, HP1BP3, HPF1, HPRT1, HPS1, HPS4, HS1BP3, HSBP1L1, HSD17B10, HSD17B14, HSD17B4, HSD17B7, HSD3B7, HSP90AA1, HSP90B1, HSPA9, HSPD1, HTATIP2, HTATSF1, HUWE1, IARS2, IBA57, ICE1, ID3, IFI35, IFIH1, IFT74, IFT88, IGF2R, IGHMBP2, IGSF9, IL17RB, IL17RC, ILF2, ILF3, IMPACT, IMPDH2, INF2, INO80, INO80E, INPP5B, INPPL1, INSIG2, INTS1, INTS11, INTS2, INTS5, INTS9, IP6K2, IPO5, IPO9, IQCB1, IQGAP2, IQSEC1, IRAK1, IREB2, IRF3, IRX3, ISG15, ITGA2, ITGA6, ITGB1BP1, ITM2C, ITPKB, ITPR3, ITSN2, IVD, JAG2, JAKMIP3, JMJD1C, JPH1, JUND, JUP, KANSL1, KANSL2, KAT14, KAT2A, KAT2B, KATNIP, KBTBD6, KCTD18, KCTD20, KCTD3, KDM3A, KDM3B, KDM4A, KDM4B, KDM4C, KDM5A, KDM5C, KEAP1, KGD4, KHNYN, KIAA0586, KIAA1143, KIAA1217, KIAA1755, KICS2, KIF13A, KIF18A, KIF20A, KIF27, KIF5B, KIFC2, KLC2, KLF3, KLHDC4, KLHL8, KLK3, KLK4, KMT2C, KMT5A, KMT5B, KNL1, KPNA1, KPNA2, KREMEN1, KRI1, KRR1, KRT8, KTN1, L3HYPDH, L3MBTL2, L3MBTL3, LAD1, LAMA3, LAMA5, LAMP2, LAP3, LAPTM4A, LAPTM4B, LARP1, LARP4B, LARP7, LARS1, LATS1, LBR, LCP1, LDAF1, LDHA, LDHB, LEO1, LETM1, LETMD1, LGALS8, LGMN, LHPP, LIFR, LIMCH1, LIPA, LLGL2, LMAN1, LMAN2, LMBR1, LMBRD1, LMF2, LMTK1, LMTK2, LNPEP, LNX2, LONP1, LPCAT4, LPIN3, LRCH4, LRP3, LRP8, LRRC1, LRRC8D, LSG1, LSM1, LSM10, LSM2, LSR, LSS, LTA4H, LTBP4, LYAR, LYPLAL1, LYRM4, LZTR1, M6PR, MACF1, MACROD1, MAD2L1, MAEA, MAGEA3, MAGEA6, MAGEF1, MAIP1, MAML1, MAML3, MAN1B1, MAN2A2, MAN2B1, MANBA, MANSC1, MAP3K4, MAP3K5, MAP3K8, MAP4, MAP4K3, MAP4K4, MAP4K5, MAPKAPK2, MAPRE2, MARCHF2, MARCHF6, MARCHF7, MARK2, MARK3, MARVELD2, MAST2, MAST4, MAT2A, MAVS, MBD1, MBD6, MBIP, MBOAT7, MCAT, MCC, MCCC1, MCEE, MCL1, MCM2, MCM3, MCM3AP, MCM4, MCM7, MCM8, MCPH1, MCUR1, MDH2, MDN1, ME1, ME2, MEAF6, MEAK7, MECR, MED16, MED23, MED28, MED29, MED4, MELK, MEN1, MESD, MESP1, METTL13, METTL21A, METTL22, METTL25, METTL25B, METTL26, METTL3, METTL4, METTL8, MFHAS1, MFN1, MFSD1, MGA, MGAT1, MGST1, MIA3, MICAL1, MICALL1, MICU1, MIDEAS, MIER1, MIIP, MIMS2, MINDY1, MINK1, MIOS, MIPEP, MKI67, MKKS, MKNK1, MKNK2, MLEC, MLH1, MLH3, MLPH, MLST8, MLXIP, MMAB, MMADHC, MME, MMP15, MMS19, MMUT, MOCOS, MOGS, MON1B, MON2, MORF4L1, MORF4L2, MOV10, MPHOSPH6, MPHOSPH9, MPLKIP, MPP2, MPRIP, MRM3, MRNIP, MROH1, MRPL10, MRPL16, MRPL18, MRPL28, MRPL35, MRPL37, MRPL39, MRPL47, MRPL52, MRPL9, MRPS22, MRPS30, MRPS31, MRPS34, MRPS35, MRS2, MSH3, MTARC1, MTCH2, MTF2, MTG2, MTHFD1, MTHFR, MTMR12, MTMR2, MTMR4, MTMR6, MTRF1L, MTRR, MTUS1, MUS81, MVK, MYBBP1A, MYC, MYCBP2, MYEF2, MYG1, MYH9, MYL12B, MYO10, MYO1C, MYO5A, MYO5C, MYO6, MYO9B, MYSM1, MZT1, N4BP2, NAA25, NAALADL2, NACC1, NADSYN1, NAF1, NAIF1, NANS, NAP1L1, NAPEPLD, NARF, NARS1, NARS2, NAT10, NAXE, NBEA, NBEAL2, NBN, NBPF1, NBR1, NCAM2, NCAPD2, NCAPG, NCBP1, NCKAP1, NCOA2, NCOA6, NCOA7, NCOR1, NCOR2, NDC80, NDOR1, NDUFA10, NDUFA6, NDUFAF1, NDUFB5, NDUFS4, NDUFS7, NDUFV3, NEDD4, NEDD4L, NEIL3, NEK2, NEK4, NEK6, NEK9, NEMF, NETO1, NETO2, NEURL4, NF1, NFE2L3, NFIC, NFKBIL1, NHERF2, NHSL3, NIBAN2, NINJ1, NIPA2, NIPSNAP3A, NISCH, NKX3-1, NLE1, NLRP2, NLRX1, NME3, NOC2L, NOC3L, NOL10, NOLC1, NOM1, NONO, NOP53, NOP58, NOSIP, NOTCH2, NOTCH3, NPAT, NPC1, NPDC1, NPIPB4, NPLOC4, NPRL3, NQO2, NR1D2, NR1H2, NRBF2, NRDC, NRP1, NSD1, NSDHL, NSFL1C, NSL1, NSMAF, NSUN2, NSUN4, NSUN5, NT5C3B, NTAQ1, NUCB1, NUCB2, NUCKS1, NUCLEOLIN, NUDCD1, NUDT12, NUDT6, NUDT8, NUFIP1, NUFIP2, NUMB, NUP133, NUP153, NUP155, NUP160, NUP188, NUP205, NUP210, NUP214, NUP37, NUP54, NUP58, NUP98, NUSAP1, NVL, NXT1, OCEL1, ODF2, OGA, OLFM2, OPA1, OPTN, ORC4, ORC5, OSBP, OSBPL5, OSBPL8, OSCP1, OSGIN1, OSTC, OVOL2, OXA1L, P3H1, P3H4, P4HB, P4HTM, PAAF1, PABPC1, PABPC1L, PAF1, PAIP1, PAN2, PANK4, PAPOLA, PARK7, PARL, PARP1, PARP10, PARP12, PARP2, PARP3, PARP9, PARVB, PATJ, PBK, PCCB, PCGF3, PCM1, PCMT1, PCNT, PCNX2, PCNX3, PCNX4, PCSK1N, PCSK7, PDCD11, PDCD4, PDCD5, PDCD6IP, PDE10A, PDE12, PDE4DIP, PDE8A, PDHB, PDHX, PDIA3, PDIA6, PDLIM1, PDLIM5, PDS5B, PDSS2, PDZD8, PEMT, PEPD, PEX16, PEX2, PEX26, PFAS, PFDN1, PFKL, PFKP, PGAP6, PGBD2, PGD, PGLS, PGM1, PHAX, PHC1, PHC3, PHF1, PHF5A, PHIP, PHKA1, PHKA2, PHKB, PHRF1, PI4KA, PI4KB, PIAS1, PIDD1, PIEZO1, PIGG, PIGN, PIGO, PIGT, PIH1D1, PIK3C2A, PIK3C3, PIK3IP1, PIK3R1, PIK3R3, PIK3R4, PIKFYVE, PIM3, PIP4K2A, PITRM1, PJA1, PJA2, PKD1, PKM, PKN1, PKP2, PLA2G4F, PLBD2, PLCB4, PLCG1, PLCXD1, PLD2, PLEC, PLEKHA6, PLEKHH1, PLIN3, PLK2, PLPP2, PLS3, PLXDC2, PLXNA3, PLXNB2, PML, PMS2, PNISR, PNKP, PNN, PNP, PNPLA4, PNPLA6, PNPLA7, POC5, PODXL, POLA2, POLDIP2, POLE4, POLI, POLQ, POLR1A, POLR1E, POLR2A, POLR2B, POLR2E, POLR3A, POLR3D, POLRMT, POM121, POMGNT1, POMT1, POP1, POR, POU2F1, PPA2, PPCDC, PPFIBP1, PPFIBP2, PPIA, PPIB, PPIE, PPM1F, PPM1G, PPP1CC, PPP2R2A, PPP2R2D, PPP2R5C, PPP3CA, PPP4R1, PPP6R2, PPP6R3, PPRC1, PRAME, PRCP, PRDM15, PRDM2, PRDX5, PRDX6, PRELID3B, PRIM1, PRIM2, PRIMPOL, PRKACB, PRKAR2A, PRKCA, PRKDC, PRKRA, PRMT2IP, PRMT3, PRMT6, PRMT7, PRNP, PROM2, PRP4K, PRPSAP2, PRR36, PRRC2A, PRRC2C, PRRG4, PRUNE2, PSAP, PSEN1, PSIP1, PSMA4, PSMB5, PSMB6, PSMB7, PSMC6, PSMD1, PSMD3, PSME2, PSMF1, PSMG1, PSMG2, PSPH, PSRC1, PSTK, PTBP3, PTCD3, PTEN, PTGES2, PTGFRN, PTGR3, PTK2B, PTMS, PTPA, PTPN12, PTPN3, PTPN4, PTPRF, PTPRR, PTPRS, PTPRU, PTTG1IP, PUS1, PUS7, PWP2, PWWP3A, PXDN, PXN, PYCR3, PYGB, PYGO2, QRSL1, QSER1, QSOX1, QSOX2, QTGAL, R3HCC1, R3HCC1L, R3HDM1, RAB11A, RAB11FIP3, RAB14, RAB3GAP1, RAB5A, RABAC1, RABEP2, RABGGTA, RABL6, RACGAP1, RACK1, RAD18, RAE1, RAF1, RAI14, RALA, RANGAP1, RAP1GAP2, RAPGEF2, RARS1, RASSF1, RASSF7, RAVER1, RBBP6, RBBP8NL, RBIS, RBL2, RBM10, RBM19, RBM3, RBM47, RBM6, RBMX, RCAN3, RCBTB1, RCL1, RCN2, RECQL4, REEP3, REEP5, RESF1, RETREG1, RETREG3, RETSAT, REXO1, RFNG, RFX7, RFXANK, RGS3, RHBDF1, RHOD, RHOT1, RHOT2, RHOU, RIC3, RIC8A, RIF1, RINT1, RIPK2, RIPOR2, RIT1, RMI1, RNASEH2B, RNF111, RNF114, RNF121, RNF123, RNF130, RNF145, RNF149, RNF213, RNF34, RNF40, RNH1, RNPEPL1, ROCK2, RPA1, RPA2, RPAP1, RPF1, RPF2, RPL10, RPL10A, RPL13, RPL13A, RPL14, RPL19, RPL22L1, RPL38, RPL4, RPL5, RPL6, RPL8, RPLP0, RPLP2, RPN2, RPRD1B, RPS15A, RPS19, RPS29, RPS6, RPS6KA1, RPS7, RPS8, RPSA, RRBP1, RREB1, RRM2, RRP1, RRP12, RRP1B, RRP7A, RSAD1, RSL1D1, RSPH3, RSRC2, RSU1, RTF2, RTN3, RUNDC1, RUVBL2, S100PBP, S1PR3, SACK1D, SACK1H, SACM1L, SAFB, SAFB2, SAMHD1, SAMM50, SARS1, SAXO6, SBDS, SBF1, SBF2, SBNO1, SBNO2, SCAF11, SCAF4, SCAMP1, SCAP, SCARB2, SCRN2, SCYL1, SCYL2, SDC1, SDC3, SDCCAG8, SDF2L1, SDHA, SDHAF4, SDHC, SDR39U1, SEC14L1, SEC16A, SEC23A, SEC23IP, SEC24C, SEC24D, SEC31A, SEC63, SECISBP2L, SEH1L, SEL1L3, SELENOM, SELENON, SELENOO, SEMA3C, SEMA3F, SEMA4B, SENP2, SENP7, SENP8, SEPTIN7, SEPTIN9, SERINC2, SERINC3, SERINC5, SERPINB6, SET, SETD1B, SETD2, SETD9, SETX, SEZ6L2, SF3B1, SFXN2, SGPL1, SGSH, SH2D4A, SH3BP4, SHARPIN, SHCBP1, SHISA4, SHMT1, SHQ1, SHROOM3, SIGIRR, SIM2, SIPA1L2, SIPA1L3, SIRT6, SIX4, SKA1, SKIC2, SKIC3, SKIL, SLAIN1, SLC10A3, SLC12A2, SLC12A7, SLC12A8, SLC16A1, SLC16A14, SLC19A1, SLC20A2, SLC22A3, SLC25A15, SLC25A22, SLC25A23, SLC25A26, SLC25A37, SLC25A38, SLC25A45, SLC25A5, SLC25A6, SLC26A2, SLC29A3, SLC2A4RG, SLC30A9, SLC33A1, SLC35B2, SLC35D4, SLC35E2B, SLC35G1, SLC37A1, SLC37A3, SLC37A4, SLC38A10, SLC38A12, SLC38A2, SLC38A6, SLC38A9, SLC39A10, SLC39A11, SLC39A14, SLC39A6, SLC39A8, SLC3A2, SLC41A3, SLC44A1, SLC44A2, SLC44A4, SLC4A1AP, SLC4A4, SLC4A7, SLC5A6, SLC67A1, SLC7A6OS, SLC9A2, SLC9D1, SLIRP, SLU7, SMARCA2, SMARCAD1, SMARCD1, SMC3, SMC5, SMCR8, SMIM29, SMNDC1, SMPD1, SMPD2, SMPDL3A, SMYD2, SMYD3, SMYD4, SNAP23, SNAP47, SNAPC2, SNAPC4, SNRNP200, SNRNP48, SNRPC, SNU13, SNX17, SNX19, SOAT1, SON, SORBS3, SORD, SORL1, SP1, SP110, SP3, SPAG1, SPATA20, SPC24, SPCS1, SPDEF, SPDL1, SPICE1, SPINT2, SPON2, SPOUT1, SPTBN2, SPTLC1, SQSTM1, SRA1, SRCAP, SRD5A1, SRD5A3, SREBF1, SREBF2, SREK1IP1, SRM, SRP14, SRPK2, SRPRA, SRRD, SRRM2, SRRT, SRSF3, SRSF4, SRSF7, SRSF9, SSB, SSBP4, SSH3, SSR1, SSX2IP, ST13, ST3GAL4, ST6GALNAC4, STAG2, STAP2, STARD3, STAU1, STAU2, STEAP2, STK36, STK38, STK40, STN1, STPG1, STRN3, STT3A, STX2, STX8, STXBP2, SUCLA2, SUGP2, SULT1A1, SUMF2, SUN1, SUOX, SUPT16H, SUPT6H, SURF2, SURF6, SWAP70, SYCE3, SYNCRIP, SYNE2, SYNE4, SYTL2, TACC1, TACC2, TACC3, TAF1B, TAF1C, TAF2, TAF3, TAF8, TAFAZZIN, TALDO1, TANC1, TAOK3, TAPBP, TAPBPL, TARBP1, TARS1, TASOR2, TATDN1, TBC1D1, TBC1D17, TBC1D25, TBC1D30, TBC1D4, TBC1D9B, TBCC, TBCCD1, TBCD, TBCK, TBL1XR1, TBL3, TC2N, TCEA1, TCERG1, TCF19, TCF25, TCHP, TCIRG1, TCOF1, TCP1, TCTN3, TDG, TDP2, TEAD2, TECPR2, TELO2, TENT4A, TENT5A, TEX2, TFRC, TGOLN2, TGS1, THAP4, THAP7, THEM4, THNSL1, THNSL2, THOC2, THOC3, THRAP3, TIGD2, TIGD5, TIGD6, TIMELESS, TIMM17A, TIMM22, TIMM29, TIMMDC1, TIPIN, TJP1, TJP2, TJP3, TKT, TLE5, TLN1, TM7SF2, TM9SF2, TM9SF3, TM9SF4, TMC4, TMC6, TMCO4, TMED5, TMED9, TMEM106C, TMEM116, TMEM120A, TMEM120B, TMEM126A, TMEM128, TMEM131, TMEM132A, TMEM135, TMEM161A, TMEM177, TMEM18, TMEM183A, TMEM184A, TMEM185B, TMEM187, TMEM214, TMEM245, TMEM259, TMEM260, TMEM39A, TMEM52, TMEM63A, TMEM65, TMEM70, TMEM79, TMEM87A, TMEM87B, TMEM97, TMPO, TMT1A, TMTC4, TNFRSF10A, TNFRSF10B, TNFRSF10D, TNFRSF19, TNFRSF21, TNIP1, TNIP2, TNKS2, TNRC18, TOMM40, TOMM70, TONSL, TOP1, TOP1MT, TOP2A, TOP3B, TOPBP1, TOR1AIP1, TOR2A, TP53, TP53BP1, TP53BP2, TP53RK, TPD52, TPI1, TPMT, TPR, TPST1, TRABD, TRAFD1, TRAK2, TRAPPC10, TRAPPC11, TRAPPC12, TRAPPC8, TRAPPC9, TRIM24, TRIM25, TRIM33, TRIM36, TRIM47, TRIM49D1, TRIM71, TRIP4, TRMO, TRMT10C, TRMT13, TRMT44, TRNAU1AP, TRNT1, TRPM4, TRRAP, TRUB1, TSC22D1, TSC22D3, TSEN15, TSEN54, TSKU, TSLIG3A, TSLIG3B, TSPAN8, TSPO, TSPYL4, TSSC4, TSTD2, TTC12, TTC17, TTC21B, TTC27, TTC3, TTC38, TTC5, TTF1, TTF2, TTLL12, TUBA1A, TUBB, TUBD1, TUBG1, TUBGCP6, TULP4, TVP23B, TXLNG, TXNDC11, TXNDC17, TXNL1, TXNL4A, TXNRD2, TYMP, TYW1, TYW3, U2SURP, UAP1L1, UBAP2, UBC, UBE2H, UBE2J1, UBE2O, UBE2Q1, UBE2Q2, UBIAD1, UBP1, UBQLN4, UBR2, UBR4, UBTD2, UBXN11, UBXN4, UCK1, UFSP2, UGGT2, UGT2B15, ULK2, UMPS, UPF1, UPF2, UPF3A, UPRT, UQCC1, UQCRB, UQCRC1, URB1, URI1, USE1, USF3, USO1, USP10, USP18, USP24, USP31, USP34, USP36, USP37, USP40, USP45, USP47, USP5, USP9X, USP9Y, USPL1, UTP11, UTP20, UTP23, UTP25, UTP6, UTRN, VANGL1, VARS1, VARS2, VBP1, VCF1, VCP, VDAC1, VEGFA, VEZT, VGLL4, VIPAS39, VPS11, VPS13A, VPS13B, VPS13C, VPS13D, VPS26A, VPS33B, VPS37C, VPS52, VPS72, VRK2, VSIG10L, VTA1, VWA8, WAPL, WASF2, WASHC4, WBP1L, WDR1, WDR13, WDR18, WDR25, WDR3, WDR33, WDR35, WDR36, WDR4, WDR44, WDR46, WDR54, WDR55, WDR6, WDR73, WDR91, WDSUB1, WFS1, WIZ, WNK1, WNK2, WRAP53, WSB1, WWC1, WWP1, XIAP, XPO5, XRCC1, XRCC3, XRCC4, XRN1, XRN2, YDJC, YEATS2, YIPF1, YTHDC2, YTHDF2, YTHDF3, ZBED11, ZBED4, ZBTB21, ZBTB22, ZBTB35, ZBTB40, ZBTB42, ZBTB45, ZC3H11A, ZC3H12A, ZC3H13, ZC3H18, ZC3H3, ZCCHC2, ZDHHC12, ZDHHC13, ZDHHC16, ZDHHC17, ZFAND5, ZFP62, ZFR, ZFYVE16, ZFYVE19, ZFYVE26, ZFYVE27, ZFYVE9, ZG16B, ZMAT2, ZMPSTE24, ZMYM1, ZMYM3, ZNF100, ZNF133, ZNF134, ZNF138, ZNF141, ZNF142, ZNF143, ZNF160, ZNF195, ZNF211, ZNF239, ZNF24, ZNF268, ZNF274, ZNF276, ZNF28, ZNF30, ZNF302, ZNF304, ZNF318, ZNF335, ZNF33A, ZNF358, ZNF37A, ZNF430, ZNF441, ZNF470, ZNF480, ZNF510, ZNF512B, ZNF518B, ZNF525, ZNF561, ZNF565, ZNF584, ZNF586, ZNF589, ZNF598, ZNF613, ZNF614, ZNF623, ZNF646, ZNF668, ZNF675, ZNF692, ZNF708, ZNF71, ZNF714, ZNF717, ZNF738, ZNF76, ZNF768, ZNF777, ZNF800, ZNF83, ZNF839, ZNF880, ZNF91, ZNF92, ZNFX1, ZNG1A, ZNG1B, ZNG1E, ZP3, ZRANB2, ZSCAN2, ZSCAN31, ZSWIM1, ZWILCH, ZWINT, ZYX
